Source: Rummagene, which extracts columns of genes from supplementary tables. Genes are given as human symbols even where the study used another organism, and not in the table's order.

Genes (11): CELF1, HNRNPC, PABPC1, PTBP1, RBM3, SART3, SRSF10, SRSF2, SRSF9, TIA1, U2AF2
Column: v1.xml-Table_2-Splicing_Factor

Genes (21): ALOX5, ATXN2L, C18orf32, CACFD1, CSTPP1, CTSA, FBXL19, GSK3B, GUCY1A1, MTMR3, MYH11, NISCH, PLD1, RRM2B, SEZ6L2, SLC39A8, STX4, SYNE1, TAX1BP1, TSEN2, WHRN
Column: v1.xml-Table_3-Gene

Genes (7): CELF1, LSM4, RBM7, RBMS2, SF3A3, SNRNP40, SNRPD2
Column: v1.xml-Table_4-Gene

Paper: PMC4919157
